Paper: PMC6366099
Source: Rummagene, which extracts columns of genes from supplementary tables. Genes are given as human symbols even where the study used another organism, and not in the table's order.

Column: 13075_2019_1825_MOESM8_ESM.xls-LPS-regulated-sites_txt-Gene_Name
Caption: in total, of which 664 were regulated by cellular activation (Fig. 4g, Additional file **8**)  Supplemental data file. (XLS 122 kb)
Genes (464): BCL11B, TBC1D10B, MYCT1, ACSS2, LILRB3, SSR1, NCK1, ACTB, TMEM9, EVI2B, NEXN, NFATC2, ARHGEF7, SPAG9, RSBN1L, ABLIM3, DMTN, ZC3HAV1, LGALSL, CENPB, FAM114A2, FNBP1, TLE4, PLCB2, TOM1, RPTOR, LYN, CRTC2, DBNL, EBAG9, FLNA, SCAMP2, SKAP2, DPF2, KHDRBS1, SNTB2, P2RX1, RAB7A, MAPK14, MICAL1, PPP1R18, EIF2A, DNAJC5, SMARCA2, GTPBP1, ZFP36, SON, ZBTB7A, ITGB3, TOMM70, PITPNM2, ITSN2, GLYR1, ARHGAP25, RAB11FIP1, NSUN2, LILRB4, MYCBP2, SCARF1, H1-3, RCSD1, H1-4, STK26, HNRNPC, PARD3, IL16, CAVIN2, TRAF3IP3, IQGAP2, RHBDF2, FN1, VSIR, H1-2, RASGRP2, SLC43A2, CBL, ZC3H13, KALRN, CUL4A, TMF1, C1orf198, ARID1A, RAVER1, SRC, TBXA2R, HSPH1, SUPT5H, INF2, HCLS1, CHAMP1, PDS5B, VPS13D, GSK3B, NCF2, SNTB1, PRKCQ, INPP5D, SASH3, DLGAP4, SRSF9, DBN1, PSMF1, NAP1L4, FLII, SVIL, FAM76B, NPM1, CDC37, GAS2L1, CYBA, DOCK2, DPPA4, EIF2S2, PRKAR1A, RPS6KA1, CBX3, SLC9A1, OSBPL11, PLEKHA5, SLC66A2, STMN1, NAGK, MYH9, BRAF, PPP6R1, PEBP1, CMIP, ARHGAP6, SAFB, NIPBL, RANBP3, ARHGEF2, PLXDC2, ZNF148, NAP1L1, VPS13C, SGPP1, SFSWAP, RAD23B, PDCD4, PDLIM1, USP15, CORO7, NEK1, SEC22B, PRKAR2B, AP1M1, AGAP2, PRRC2C, RGS14, LIMA1, ITGA4, DIDO1, PHKA2, RAB1B, NUP98, PTPN7, HMGA1, EEF1D, PDE3A, TBC1D15, MYO1H, TEC, EVL, SYTL4, PRKCH, PLEKHA2, TERF2IP, PARP10, TBC1D5, MTMR1, PRKAR2A, GRAP2, MAP4, LIMD2, ELF1, WASHC2A, MAP3K5, RAB3IP, NDRG1, STAT6, RBMXL1, HDGF, PLEC, DYNC1H1, MAP1A, ENO1, CASS4, PANK2, ADCY6, LAT, H1-5, CCDC86, PCBP1, PRKACA, WIPF1, MPIG6B, TLE3, GRK2, CDC42EP3, GATAD2A, TFEB, TNS3, DAB2, STK10, ADD3, FOXK2, SYNRG, ALDOA, EPB41, IL1A, IRAG1, LARP1, FYB1, MARK2, ARAP1, PPP1R12A, SIN3A, FRMD4B, LAIR1, BIN2, USP24, IL17RA, PBRM1, TRAFD1, TBC1D9B, RTN1, PSMA5, PPP1R12C, CTIF, LASP1, PLEKHF2, MARF1, JAG2, TOP2B, AKAP13, TBC1D1, EPS15, ZC3HC1, DNM1L, RASAL3, PAXX, IMPDH2, AKNA, EIF4ENIF1, CEP170, ZMYND8, DOCK5, TMC8, F5, AP2M1, FGD3, LMNB1, ZZEF1, SDAD1, HSPB1, RNF31, GIT1, TGFB1I1, EIF4G1, LIMD1, PFKL, NOP58, PRPF6, TOMM22, TPI1, PPP1R9B, TPR, NDRG3, RPLP2, H4C1, SPTB, SART1, PROSER2, UBR4, PFKP, ARHGEF6, SYAP1, CNST, MYO9B, DENND2C, PIK3AP1, TAB2, CTTN, C16orf54, FHOD1, PTPN11, PRKCB, DENND4C, NHERF1, PAGR1, TRIM28, TOM1L2, TC2N, CLEC2L, PRAM1, PSTPIP1, TRRAP, ZYX, MARCKS, ARHGEF11, DOCK11, ARID3A, DCK, ARHGAP45, TOR1AIP1, DOK3, ATM, RNF123, LRCH4, HCFC1, MAP1S, SMAP2, F2RL3, WDR44, ANXA1, SH3KBP1, MTMR3, SLC25A46, RBM5, HDAC4, APOBR, PRKG1, MYLK, SLA2, KCTD12, SCYL2, TJAP1, EHBP1L1, AMPD2, CLIP1, VCL, AP3D1, AKT1S1, MAP4K4, IRAK3, GTF2I, LCP1, ARFGEF2, NHSL2, CD2AP, HACD3, TPD52L2, BORCS6, ZNF22, KIAA0930, MEFV, UBAC1, ESYT1, LMNA, DAPP1, NBEAL2, IRAG2, PECAM1, EMD, PHIP, SP110, ABHD16A, RPS3, DCP1A, ANAPC4, MARCKSL1, ARHGAP30, SQSTM1, SND1, AKR7A2, STAT3, TMEM230, MBP, SLC30A6, CCDC88B, EIF3C, AHNAK, PGRMC1, RIPK1, SZRD1, APBB1IP, PTPN12, ARHGAP18, ILK, NCOA5, UPF1, MAP2K6, RFFL, MAPK1IP1L, NELFA, NUMA1, ABRAXAS1, ANAPC1, PTPRC, NOP56, CCM2, LYST, SIK3, CCDC9, RIPOR3, TLN1, VIM, MAVS, RIPOR2, NELFE, MYO1F, DAP, RPS6KA3, EIF5B, PEA15, ESAM, NFKB1, GFPT1, PPP1R10, PML, NEK9, STAT5A, SIPA1, ZNF185, PAK2, MINK1, CCNYL1, NADK, PKM, DYNC1LI1, VIPAS39, MIA2, HNRNPH2, PFKFB3, SLK, PA2G4, ARHGAP9, STXBP5, SLAIN2, LY6G6F, RBM7, PI4KB, HPS4, STAT1, LSP1, TJP2, KAT6A, WDR7, CDK17, PHRF1, MINDY1, POLR2A, HNRNPUL2, EP400, STRIP1, PIK3C2B, GYS1, PRAG1, ANP32A, PAK1, ATP2A2, FMNL1, RBM39, TNIK, RSF1, SCYL1, PXN, NFRKB, PUM2, HNRNPK, NIBAN1, HSP90AA1, DENND1C
